Source: Rummagene, which extracts columns of genes from supplementary tables. Genes are given as human symbols even where the study used another organism, and not in the table's order.

Genes (7): ATXN1, C7orf57, DISC1, ITPR2, MOB3B, TARDBP, TIAM1
Column: v1.xml-Table_1-Gene_Name

Paper: PMC4566960
